Paper: PMC13396798 (part 2 of 2)
Gene lists read by software from the paper's tables and supplementary files (Rummagene). Names were converted to human gene symbols, whatever the organism studied; row order is not kept.

Column: 41467_2026_73996_MOESM3_ESM.xlsx-Supplementary_Data_13-Unnamed_3
Genes (949): UCP2, PNPO, WDPCP, TMEM108, CNTN1, AANAT, GRIK5, HTR1B, KIF5A, CMYA5, OMG, MAT1A, PDE4B, MAGI1, MAOB, IL1B, ALK, CLDN10, LDLRAD4, CACNA1F, BRCA2, BIK, SYN3, FMO3, RAPGEF6, CHRFAM7A, ATF5, STX7, MEGF10, DTNBP1, DLX1, ZBTB20, FKBP1A, APOL1, HS6ST3, TGM2, SLC39A14, GAS2L1, EPHA6, AP3M1, FXYD5, GRK3, MDGA1, HAT1, ST8SIA4, ALDH5A1, CHAT, LMOD1, IL3RA, GRIN2D, NOTCH1, CCKAR, CD3D, DRD4, NFKBIL1, IL1RN, NUP153, HTR6, AIF1, SLC44A4, TBP, CHGB, TTC13, SNAP25, LTA, HTT, HRH1, AQP4, MT-ND5, HSPA1B, IL1A, EGR4, NR4A2, CCKBR, TIMP3, CSNK1D, NOS3, UNC5C, EGR3, CAPZA2, DPM1, TAAR1, CNR1, LMX1B, GSK3B, ATN1, HSPA12A, MFRP, DYNC1I2, FAAH, NQO2, PDE4D, MCTP2, PRRC2A, HAL, EIF2B5, ATF6B, APC, APOL2, IRS1, PSEN2, SP4, PIWIL2, BCL2L13, BRD1, CTNNA2, PGBD1, CACNA1A, NRG2, NR2E1, CBS, NDE1, NCSTN, SLC18A2, MT-CO3, ZNF365, HTR3B, ABAT, MOV10L1, SLC24A5, MRPL38, PGAM1, C10orf120, FZD3, DPYSL2, ALDH1A3, INPP4B, PTEN, WNT8A, VIPR1, PDGFB, PSEN1, HMX3, INPP1, PCDH11X, SACK1F, GRIA4, NEFM, FABP7, CSNK2A1, FXYD6, ACSL6, IL18R1, BLOC1S1, KLF5, IGF1, TEX264, PLAA, GCLM, PDGFRB, TPH2, SIRT1, PIK3C2B, MAP6, SLC1A6, HCAR2, BIN3, NPSR1, GABBR1, GRM7, SLC6A4, ST8SIA2, CDC45, SNAP29, PICALM, GATC, NGF, GRIN2A, YWHAG, NCOA7, KPNA3, CHGA, MAPT, WNT2B, PTGS1, NEFL, NOS1, UHRF1, MYT1, ARHGEF10, ESD, CALCA, GRIA2, IL9, FGFR2, MT-ND4, AZIN1, BMAL2, IL2, MYH9, GABRA1, IFNG, CHI3L1, CCK, ARVCF, CYP3A4, GRIA3, NTSR1, SNAPIN, PPP3CA, PON1, TGFBR2, STK24, TNF, GRIK1, SCRT2, EIF2B4, PLP1, GRIP1, ENKUR, WNT5A, MOBP, IL18BP, ACSM1, DAO, APOL5, MBP, DLG4, NR4A1, OGG1, HOMER1, HTR3E, SLC25A12, HTR4, PDGFRA, ATP6V1G2, GJC2, PCNT, SREBF1, TYROBP, MLLT10, SIL1, DAOA, GAP43, SRD5A2, IL18RAP, AGER, MCHR2, CYP2E1, GPC6, PLA2G4D, MT-ND3, FGF2, PANX2, CSNK1E, UGT8, IPO5, BLOC1S2, TSPO, C1QTNF3, PPP3R2, PLLP, RXRB, SRR, SLIT3, HNMT, SORBS3, MT-ATP6, PNOC, DBI, SULT6B1, PER3, GSTT2, KIF2A, PDE7B, ACP1, INPP4A, GNB3, GTF2H4, GFAP, AKR1D1, CYP2C18, GFRA1, PER2, HMBS, PGD, PIK3CG, NRG4, PCDHGC3, NOS1AP, FEZ1, PAX6, JAG1, IL18, SST, TCF4, TDO2, ZBED4, DDO, HTR3C, CPLX2, MMP3, SOX10, ATXN1, LGI1, TTR, RPGRIP1L, GRIK3, SLC6A9, NAGS, ENTPD4, ERBB2, ATM, NGFR, TPP2, FGFBP1, NPAS3, MANBA, DRD2, RELA, MPZ, GSTO1, TFAP2A, CHRNB2, ABCA13, MYLIP, TACC2, INA, ANK3, TECR, SIRT5, TH, DGCR8, CLINT1, PIP5K1C, CHRNA2, FLNB, SLC1A3, IL4R, GALC, SLC12A6, NDEL1, KMO, CCR3, GPR78, DRD5, HTR7, SELENBP1, RPP21, PAWR, ATP2B2, DRD1, LIF, GRIK4, RANBP1, EGR1, KLF6, EIF2B2, PER1, KIF17, CAP2, CCR5, SULT4A1, PTAR1, HK1, EIF2B1, IL12B, SLC25A27, CTLA4, GNRH1, NPAS2, CCDC60, PLCB3, PLCG1, GAD2, HS3ST2, GRM4, FGFR4, GNAO1, INPPL1, ADRA2A, DNMT3B, SYNJ1, SLC17A7, NDUFV2, EIF2B3, TAAR2, KCNH5, BCL2L11, NALCN, BLOC1S4, DKK1, RGS9, SEMA3D, SLC1A4, APOL6, TSNAX, FGF18, NDRG1, GPM6A, APP, TCP1, CHODL, PLPP4, IL2RB, ARMC3, C1orf198, TRMT2A, PRSS16, GRB2, PPM1F, FKBP5, ENO1, KCNH2, HTR2C, UFD1, FXN, ARHGAP18, PPP2R2B, SMARCA2, ATF4, GLUL, GNAZ, CANX, ACE, GJA5, PADI2, SLC17A6, MICB, ASTN1, ADSS2, LHPP, ACOX1, MSRB2, SMARCC1, MED15, FZD4, GABRA6, AMACR, ZBTB9, TSKU, PLA2G1B, BSG, GSTP1, C6, TAAR6, HDAC4, SIGMAR1, DBP, HSPA1L, CHN2, MAGI2, SEMA3A, CRP, RASL10A, PIK3C3, TYRP1, MYOZ1, APOD, PHF21B, MC5R, GFRA4, CLDN5, RBM24, INPP5A, HOMER2, KCNH1, BMAL1, EGR2, CLU, DISC1, SHMT1, MYO18B, INPP5J, NTS, GPR158, P2RX7, TIMM17A, DLG1, APOL4, ST6GAL2, EHMT2, AP3M2, ARRB2, SH2D1B, WNT7B, GRIN3A, CSF2RB, PDLIM5, RGS4, DYNLL1, MCHR1, ACSL4, HDAC10, PPARD, BMP6, ATE1, CABIN1, GC, TACR3, CACNA1C, CELSR1, NRG3, BASP1, MTHFR, GABRG2, DGCR6L, CFLAR, MIF, HP, SYNGAP1, RBFOX2, CHRNA4, APOL3, GJA9, IGFBP3, CHRM1, GRIN2C, DBH, AGT, GDNF, TP53, PCK1, TAP2, FOXP2, VIPR2, SLC35B3, TXNDC5, TAAR9, C4A, PLXNA2, MET, SPARCL1, SLC1A5, GLS, NTRK2, TAAR5, MDH1, ZIC2, FAM8A1, NR3C1, RHO, SYN2, CPXM2, IL10RA, ZNF74, HTR3D, BLOC1S3, NTF3, MAGEL2, DAAM1, VGF, UGT1A1, PPP3CB, CLDN14, PLA2G4A, PCDH11Y, FGF22, SHISA5, KIAA1217, DGCR2, SYNGR1, GRIN2B, CLOCK, FAM3B, CYP21A2, HTR3A, VLDLR, ENO2, PRX, PIK3CD, MT-ATP8, IL6, CHRNA7, NRN1, GNAS, ADH1B, ADSL, ADA, KLK8, PCK2, ICAM1, AHI1, IFT54, KIF13A, GMPR, MAP1A, DUSP6, APOE, ANKRD12, MSRA, PLA2G4C, SAT1, AP3B1, GNPAT, GFRA3, COX6A1, OXTR, SOD2, COG2, FABP3, ASPM, BHLHE41, NUMBL, FBP1, ESS2, PDYN, PSAP, ADCYAP1, GOT2, GH1, NOTCH2, XRCC1, PNPLA8, PPP1R11, CYP26C1, IL6R, TXNRD2, GABRB2, IL4, IL3, HTR1D, PPIL2, CARTPT, NCR3, PIP4K2A, PPP1R1B, PENK, SERPINA1, IL10, GRID1, SLC22A4, BPIFA1, IL17RA, GAD1, CYP26B1, RYR3, PIK3R2, TBX1, WWC1, PADI4, SLC6A5, GABRE, PPARG, STX1A, MPZL1, ARHGAP21, GRM8, SLC25A1, CPLX1, YWHAE, GSS, NR3C2, NRXN1, RSRC1, SYT11, C3, PLA2G6, RELN, ARSA, SLC1A1, GRIA1, CIT, SRD5A1, FGFR3, AHCY, HOMER3, SEZ6L, CD4, AP3D1, IL12A, AGAP1, MOG, EBF3, CHRNA5, ALDH1A2, CRY2, SLC18A1, EGFR, RBP1, GSTM1, TYR, NCAM1, MAG, BAG3, ZNF181, TNFRSF1B, ESR1, ATG9B, CLDN11, GP6, AGPAT1, PLA2G4B, PAFAH1B1, HSPA5, SEPSECS, GNAL, FXYD1, LSM2, INPP5D, GFRA2, RTN4R, JAG2, SHANK3, MT-CYB, PIK3C2G, NTNG1, CALM1, GABRA5, SLC6A3, CHRNA3, DDR1, FGF1, HTR1A, H2BC11, ZDHHC8, COMT, RUNX1, ZCCHC4, MTHFD1, CTNNA1, TAFA5, RTN4, HYCC2, ALDH1A1, PI4KA, PIK3CB, NRG1, DRD3, HSPA1A, DGCR6, ESR2, NRXN3, UHMK1, PDLIM2, YWHAB, CELF5, MT-ND4L, ITGA3, TSPAN8, RORB, C1QTNF6, CLTCL1, MYO9B, MAOA, PLA2G7, PPARA, CASP10, PIK3R1, PHOX2B, C4B, FN1, TIMELESS, SLC15A1, PRNP, TNXB, FXYD2, S100B, FCRL3, TSC2, TF, NQO1, PI4K2B, DAAM2, ADRA1A, GRM5, ZNF490, TPH1, GAL3ST1, PCDH8, ABCB1, LTB, DKK4, PITX3, PIK3R4, PICK1, PIP5K1B, GRIK2, NR4A3, KCNJ10, ZNF831, MAP4, ALOX12, PRKCG, ERBB4, MPPED1, CNTN2, GSTT1, OXT, PTGFRN, NTRK3, AR, ZNF804A, HORMAD2, ADAM12, PCM1, PLCE1, TCERG1L, VDR, GRM3, LSAMP, BDNF, UBE2L3, PAICS, ERBB3, CD48, YWHAH, DLGAP1, HSD17B7, CALY, CSPG5, SLC6A2, ST13, AP3B2, FGF20, JARID2, CYP3A5, NEU4, VAMP2, NPY, PRKCA, FGF14, RET, CYP4F8, PEBP4, NFIL3, MAL, KCNN3, MAGI3, NTNG2, SFRP1, NR1D1, HDAC3, GABRP, MED12, PALB2, EGLN1, GRM2, ANKK1, POM121L2, BTBD9, TREM2, NEUROG1, CECR2, IMPA2, TFRC, SCGB1A1, SPP1, CSF2RA, INS, GNB1L, MT-ND1, NOTCH4, PAH, TUBA1A, NAT1, BLOC1S5, BAK1, HRH2, MT-ND2, HTR5A, SNCG, CFB, FGA, FGFR1, TFAP2B, EGF, DYM, RGS10, SLC1A2, SPTAN1, CNP, HIRA, GJA8, EFNB2, PTPRZ1, OPCML, CHRNB3, XBP1, EEF1E1, PEMT, PRODH, PMP22, ASCL1, MMP9, MAPK14, ATXN3, MLC1, PEA15, DGKH, QKI, GAPDH, PTGS2, BLOC1S6, PTGDS, PIP5K1A, GRIN1, POU3F1, PIP4K2B, PLCB1, PIK3R3, PAX3, GABRA2, MYB, PIK3C2A, NOTCH3, KREMEN1, PI4KB, PPP3R1, MTR, NRGN, SIPA1L3, LMX1A, CYP2D6, PPP3CC, OLIG2, IGF1R, USP46, DDC, AK1, H2AC12, CCL2, TUBA8, PROZ, CHRM5, IGH, STK4, SYP, MITF, AKT1, MAPK8IP2, L1CAM, SLC25A14, CD14, PMCH, GSN, FYN, CDC42SE2, CHL1, CNTF, ADORA2A, LST1, DCDC2, SERPINA3, HTR2A, SREBF2, IGF2, WNT2, ALDH3B1, ZNF471, GSC2, PHGDH, YWHAZ, CYP1A2, WFS1, GPX1, OPRM1, CDK5, NPTN

Column: 41467_2026_73996_MOESM3_ESM.xlsx-Supplementary_Data_13-Unnamed_4
Genes (734): FTL, CP, LAMP1, SNCA, SEMA6D, GPR37, TFB2M, PLEKHM1, IDE, CARMIL1, BTBD9, OGG1, GRK5, NDUFA6, CNOT1, CXCR4, CDNF, MICU1, APOB, PSMA7, HFE, CCL2, PM20D1, HLA-C, NDRG4, GIGYF2, KCNJ6, CAV1, CYP2D6, NDUFS4, DGKD, PRKCG, GPNMB, EPHB2, CIMAP2, CYP17A1, FPR3, HRH2, IL6, LMX1B, SLC6A3, ZYG11A, TGM7, UCHL1, CTSB, ADAMTS15, CYP1A1, PPP1R3B, SZT2, TH, LINGO2, AKT1, MAP2K6, NDC1, HYI, HDAC6, PITX3, LTBP1, SPNS2, RIMS1, TCEANC2, NCAM1, AXIN1, PLCB4, ENOX1, BST1, DAP, CNTLN, GPC6, CTPS1, CCL5, KTI12, TOR1A, TTC39A, IREB2, COLGALT2, MROH7, PPM1L, NFE2L2, YIPF1, RBMS3, MAOB, TUSC1, PHACTR1, PHACTR2, MT-ATP8, CASP9, ZNF691, NOD2, COL2A1, PAK5, EFNA5, INS, OTX2, SEC61A1, PRDM2, PCSK9, LRP8, CYP1A2, ATN1, ATXN2, GSTO2, RET, AP3B1, INS-IGF2, BIN3, GBA1, SUN3, TGFB2, PRKCZ, ADCYAP1, STX8, MT-ND1, TMEM61, CASP6, GPATCH2, SNTG1, SLC22A1, MTHFR, SLC6A4, GAK, NGF, CMTM7, MDGA2, NDUFA8, SNCG, AKR1A1, HDAC7, TUT4, OGDH, CAMK1D, COMT, PARP1, EPHB1, CASP3, NDUFA10, GBF1, STAP1, ZC3HAV1, NTNG1, ZNF615, NSF, SEMA3E, BMPR1B, LBH, TFRC, JUN, PICALM, TGFB1, SLC1A7, ZNF804B, MTRR, ETV6, USP40, MT-CO2, A2M, CYP4Z1, CSNK2A2, RNF114, SLC9D1, ANK2, NDUFA7, DGKQ, CDKN2C, BSND, STOX1, C7orf57, CMTM8, GRK3, ICAM1, SCNN1A, WBP1L, MYSM1, PDGFD, MC1R, IL2RA, GSTO1, CHRNA7, ATR, FLT1, FTMT, SERPINA3, CHI3L2, SOD2, SLC11A2, FMR1, FXN, MMRN2, MMP3, RAB3B, WFS1, SLC38A1, TNFRSF1A, ZSWIM6, LTF, CCAR1, FGF2, HSPA9, TASP1, SLC41A1, NAV2, MFAP1, CCDC149, CDCP1, SPPL2C, IL1B, GSTT1, SLC6A9, ZFYVE9, HNMT, RBFOX3, ADH4, HTR6, C8A, GRIN2A, SLC5A9, TMEM59, MRPL37, NR1H2, EMX1, CR2, SYN3, IFNG, PAK4, GRN, GPR107, HSPA1A, RFX4, HMOX1, RORA, ECHDC2, TF, DRD1, TACR1, NDUFB4, KCNQ4, FBXO7, SLC43A2, GRIN2B, CD14, TXNDC12, JCAD, KEAP1, MTR, CAPN8, CPT2, PRKN, HSPA1B, DAPK1, NDUFS8, HPCAL4, CFB, DNAH11, RNF41, TFB1M, SEC61A2, TTC4, WNT3, CCR2, PLS1, DNAJA1, ADAMTS16, PRNP, FADS3, DCLK3, PON2, SLC22A3, C2, CCSER1, UNC5C, DIO1, NUCKS1, MTARC1, CPAP, EDEM1, NMT2, SKA1, CNTF, SLC2A13, TMEM92, FYN, SERPINB5, NOS1, ALG10B, NEFL, CYP4X1, CTSH, FABP7, HLA-DQB2, RAB29, LOXL3, BCHE, STIL, TCF12, APAF1, FAH, SCD, CCAR2, MKNK1, DLST, CAPN2, BCL2, CXXC1, TFAM, CYP2E1, MAP3K14, EIF2B3, GSTM3, MUC19, GPRIN3, FAF1, GAP43, LIMA1, ANKK1, SPATA6, ATP6V0B, TNF, FAM13A, HLA-DRB1, MT-ND6, CHRNA3, GSTP1, GSTA4, PARK7, APOE, SERPING1, DMAP1, P4HB, LRRC42, PHOX2B, OSBPL9, H1-2, POLG, DLG2, EIF4E1B, TMEM108, KIF2C, GSTZ1, KIFBP, PLA2G6, GRIN1, PIK3R3, POU6F2, NOS2, HLA-DQA1, FAM47E, FOXJ3, DBH, CDC27, CSMD1, CYP19A1, FCER2, MGST2, NAT1, UQCRH, RCOR1, MT-ATP6, PSMC4, IL2, SMAD5, TESK2, RNF11, VPS41, ESR2, CCK, LEKR1, ZMAT3, NDUFB8, GATA2, EIF4EBP2, BAX, FADS2, TRAPPC4, NAGLU, GPX7, RRAS2, LRRC41, DCTN1, CREB1, CASP8, USP24, GSK3B, MKNK2, GM2A, SCMH1, CAST, ZNF280D, STK39, RXFP1, PPIP5K1, NDUFS7, KCNH1, UBQLN1, EPS15, THSD7A, CUL2, ITGA8, MEIS1, PASD1, CCNY, CDH2, DRD2, PAPPA, IPO13, SPATA21, ELAVL4, DMBX1, IL1RN, CDC20, CEP85, FGF12, RNF220, CNR1, NQO1, ACSL6, RUNX1, KLC1, EXO5, SNCB, CECR2, ACACA, PPIH, AGBL4, PARS2, OSBP2, THAP12, GLUD2, UBASH3B, TMT1A, ALLC, MT-ND5, NUDT1, IFNGR2, CYB5R5, TMEM175, TTC22, ALKAL1, PHOX2A, PRKAA2, GRK2, EPHX1, HTRA2, ASCL1, NRDC, PLA2G7, PKD1L1, FGGY, MTX1, LURAP1, CREM, B2M, HP, HLA-A, TACC2, SEC61G, SS18L1, MAP2K5, LRRC4C, C4A, GABARAPL2, IL10, CCR5, TRIP12, RAB6A, ITGB3, UGGT1, ARHGAP27, AGPAT4, TBP, CACNA1A, SLC45A3, SND1, C4B, DLD, YWHAH, MAP3K20, MCC, MYEOV, BAD, CR1, KIAA2013, VDR, HS1BP3, CCKBR, SP2, SLC22A2, HSPA8, CMPK1, ST3GAL3, CCKAR, FTH1, ADAMTS2, DECR1, KANK1, IL18, GALNT3, IRAG2, SUSD2, CRHR1, MMP1, NDUFS1, BDNF, SHE, AFF2, WNK1, CHRNA5, CLU, SEMA5A, DRD3, LINGO1, GCH1, SLC35E3, NFKB1, KIF11, HLA-DQB1, NPAS3, ABCB1, LRRK1, CALR, SHISAL2A, NFYC, FAM194C, MMRN1, CRHBP, MTIF3, HLA-DRB5, ABCA3, ZBED11, PANK2, KCNA5, PPARGC1A, MAST2, ITGB2, CANX, MN1, RIT2, MFAP2, PTGS2, SLC60A1, CTSD, NDUFB9, ERI3, PPP2R2B, ESR1, TDRD10, CDIN1, MICAL2, CYP1B1, CSNK2A1, TMEM53, HTR2A, C9, FADS1, TMPRSS12, MT-CO3, TRMO, DDOST, ACOT11, GSTM1, NDUFV2, GLIS1, HLA-DRA, ARNT, GLO1, POMC, PRLR, GPBP1L1, MED13, PODN, CPLX1, FYB2, TPRG1, FARP1, KANSL1, DCC, PCGF3, LRP1, RBFOX1, PDIA3, DRD5, PRTFDC1, SIAH2, NEUROD4, ADAMTS17, CTSL, PDXK, SCN2A, PACRG, NDUFS2, EN1, GNAI3, CHRNA4, NFIA, CNNM2, ADH1B, KDM4A, PTN, SUMO2, IL1A, DEFB115, VCP, SNCAIP, TYR, ZYG11B, EN2, COA7, TRIO, ADCYAP1R1, HLA-DQA2, FRMD5, RIC3, CDK5R1, ATXN1, CTSF, ABCA5, HS3ST1, BORCS7, SETD1A, MAP1LC3B, HSPA1L, EPHA4, HYKK, RAP1A, CDH6, SPR, LMX1A, ANGPT2, CALB1, LDLRAD1, MRAS, PON1, MTHFD1, CYP4B1, ATXN3, NDFIP2, SAG, IGF2, ADORA2A, MCCC1, CALCA, HIVEP3, MT-CYB, FA2H, NR4A2, XIRP2, ATG16L1, VIPR1, ATXN10, COL19A1, NBN, DAB1, UBE2L3, DOCK5, NEGR1, SLFNL1, EPHX2, PRUNE2, PPP3CA, HSP90AA1, SSBP3, VEGFA, ATP13A2, PLXNA2, IL4, CSNK1A1, TSPAN5, LSM14B, ZSWIM5, DRD4, GRK6, CALB2, HTRA1, FRMD4A, ZNF423, MT-ND3, GLA, NEDD9, HLA-B, ADH1C, FER, TGFA, NQO2, FLACC1, GUCA2B, ZFR2, PLXNC1, NAT2, CYP2C19, KCNN3, DHCR24, RIMS3, PTPRF, SCP2, FGF20, PLPP3, SLC18A2, HPX, NDUFB7, DBF4B, DDC, RGS7, HSPA5, GALNT18, CSNK2B, ULK2, ZFP3, TACSTD2, GRIP1, MT-ND2, PGGHG, MCFD2, MAOA, NOS3, RPL38, CYP2C9, CPAMD8, HLCS, PINK1, RAC2, CXCL8, STK3, NDUFA1, CAT, CDC42, LRRK2, SLIT3, SHH, TMPRSS13, CDCP2, REC114, IFTAP, ACE, MT-ND4, NPS

Column: 41467_2026_73996_MOESM3_ESM.xlsx-Supplementary_Data_13-Unnamed_6
Genes (489): GRIK4, TPH1, GABRB1, CLOCK, ITIH1, PALB2, GFAP, ITGAM, PRKCZ, HTR3B, HMGXB4, CUX2, HLA-DRB1, SLC39A3, NRTN, CHRFAM7A, PLA2G1B, MAOA, MAPK1, GRIK2, MFGE8, ATP1A2, PCLO, MAPT, DBNL, DSCAM, ALOX12, PLCB1, GAD1, HSPA4, PDE9A, GPRC5D, IGFBP2, HTR2C, REN, ARRB2, SLC6A3, PIP4K2A, SLC6A2, SCN8A, EGR2, WHRN, PPP1R1B, GPR78, SLC1A4, YWHAH, P2RX7, NLGN1, DRD2, GRK2, DNAH8, BCL9, DGKB, SLC1A3, SLC1A2, CRHR2, LHX5, GRIA4, RASGRF1, MC5R, CRHBP, AKT2, DPYSL2, GRIA1, GSTM1, BAG1, AKAP10, CALR, HTR2A, ME2, DNMT1, RFX4, LBX1, SEZ6L, CTNND2, ASTN2, GRM7, GRN, NTNG2, ATP1A3, ABCB4, NTRK2, ERBB4, PLA2G4A, S100B, NEFL, RAPGEF5, SPR, DBH, IMPACT, MPPE1, CACNA1C, AKR1C3, GSTZ1, CNTNAP2, NCS1, TGFB1, CSNK1D, DDC, DAZAP1, GDNF, SLC17A7, GHRH, GPR50, ISL1, IL6, G6PD, DLG2, SRRT, TGM2, GRIN3A, RELN, VIP, POLG, SFRP1, FGF20, TUBA8, ACTB, CSNK1E, CACNA1A, ACE, AFG1L, MCHR2, PHETA1, FGFR1, ADCY2, SLC18A2, GNB1L, AKT1, FKBP5, SEC24C, NRG3, NR4A2, ANKK1, SLC1A1, PIP4K2C, VDR, MDGA1, CALB1, GPRIN2, ITPR1, GRM4, SOD1, TCF7L2, PLA2G2A, CHRNA2, DUSP6, FOXP2, SST, CLEC10A, SAT1, SLC18A1, ST8SIA2, TDO2, HTR3A, PMCH, TCF4, PRKCI, TPH2, FOXO3, PAH, ITGA9, CAMK2A, CNR2, PFKL, DLG4, GRIN1, HTR1B, IFNA1, IL2RB, CSMD1, GSK3B, ADRA2C, RORA, ARHGEF10, SLC6A13, ADARB1, TAP2, HCAR3, BDKRB2, TIMELESS, PER2, GRIK5, COMT, KLK8, IMPA2, CRH, SLC1A6, CACNA1B, PDE10A, SMS, SORCS2, UCP2, TLL2, PSPN, XBP1, KCNQ3, GRID1, CALCA, WFS1, APOD, C9orf72, HSPA5, TSNAX, CNTN4, CDH17, MT-ND1, PFKFB3, YWHAZ, SLC17A6, CRHR1, NTF3, HTR5A, GRIK3, SSTR5, MLC1, BRD1, FGFR2, GABRA5, NR2E1, NEFM, AHI1, HINT1, NRG1, MBD5, CACNB2, DRD3, YWHAE, DISC1, CTLA4, MTHFR, KCNN3, DRD4, TPO, GABRA1, NRXN1, CXCL8, HPGDS, DRD1, APP, PDE4A, CREM, CDH7, ADRB2, SP4, POMC, NCOR2, CHRM3, SLC12A6, TRPC7, USP46, TLR4, ASMT, ROR1, BDNF, CSRP1, GAP43, PPID, MMP3, SRD5A1, DRD5, IL1RN, SIRT1, NOTCH4, DKK4, PPP3CC, NR3C1, PTPA, GNB3, NCAN, FABP7, CCKAR, RTN4, CCL2, PPARD, HIP1R, EGR3, CREBBP, NRGN, ATP2A2, NEDD4, HIF1A, F9, SLC20A2, CREB1, ACADS, ATF5, DCTN5, GRIN2B, OPRK1, TSHZ1, CHRNB3, MC2R, PON1, FMR1, DOK5, POU3F2, IGF1, GRIA2, BMAL2, ITIH3, UHMK1, PLCG1, GABRR2, DLG3, RASGRP1, DORIP1, PGP, VAPA, NEK4, PGAM1, INPP1, ADCY8, NFIX, PDLIM5, GABRG1, MMP9, ST3GAL1, PCNT, FKBP1A, NOS3, RGS4, HSP90B1, IMPA1, INS, EHHADH, SYN3, FZD4, NDUFV1, MCHR1, ATP1A1, CASP8, GRIN2A, GLO1, GNAL, GAL, VAMP2, FGF17, ADCY3, ADRA1A, DNAJB1, GLYAT, PDYN, ANK3, HCAR2, BCR, GABRA3, ZNF804A, SLC22A16, AGT, LMAN2L, GSTT1, AVP, NDUFV3, RACK1, OTX2, DTNBP1, MAOB, GABRR1, STAB1, SYN2, DOCK9, CALM2, PI4K2B, PPP2R2C, FYN, SYNGR1, BHLHE41, BMAL1, NDST3, APOE, CARTPT, HTR4, PREP, LDHA, AVPR1B, ADCYAP1, FBXL3, GRIA3, IFT27, FADS2, VAMP3, SNAP25, PRODH, FEZ1, TH, GRK3, SRSF3, TOM1, ESR1, VEGFA, NPAS2, CRY1, ATF4, TSPAN8, NR3C2, ABCB1, DLX1, TMSB10, DCLK1, DBN1, NR1D1, PDE4B, CRY2, TLR2, S1PR1, ITIH4, KCTD12, RARA, IFNG, ERVW-1, MAGI1, BID, HTR1A, SHOX2, TNF, SYNE1, PSEN2, ERBB3, NPAS3, MAGI2, BRCA2, CHRM2, LARS2, MMP10, BCL2, DGKH, MBL2, NTF4, PTGDS, CNR1, CNTN6, PLCXD3, GABRB2, ADM, ALDH2, MAP2, PAWR, CHRNA6, MLLT3, PER3, VGF, NOD2, SLC6A4, MTHFD1, HLA-G, TACR1, TSPO, PROKR2, ULK4, TAAR6, HLA-E, VIPR2, BCHE, GCH1, GRM3, NCAM1, S100A10, MTR, RNF41, ZDHHC8, BHLHE40, SLC25A4, GABRB3, GRM5, PBRM1, NDUFV2, SP8, DAO, KCNQ2, SOD2, CHMP1B, GRIK1, ABCA13, HLA-DRB4, PIK3C3, AKR1C4, IL1B, DIO2, SERPINA1, CACNG5, DAOA, NNMT, NAPG, CHRNA7, FOXP3, ARTN, CBS, PLA2G6
